Source: Rummagene, which extracts columns of genes from supplementary tables. Genes are given as human symbols even where the study used another organism, and not in the table's order.

Genes (17): GAPDH IL10 IL18 IL6 NLRP3 NOD1 NOD2 TICAM1 TLR1 TLR2 TLR3 TLR4 TLR5 TLR6 TLR7 TLR8 TLR9
Column: fcimb-11-696719.nxml--Iniciadores
Caption: (Applied Biosystems, USA) according to the instructions of the manufacturer and specific primers ( **Table 1**)  Sequence of the used specific starters in the reactions of PCR in real timeGAPDHTLR1TLR2TLR3TLR4TLR5TLR6TLR7TLR8TLR9NOD1NOD2NALP3TRIFMyD88RIP2ASCCaspase-1IL-1βIL-6IL-10IL-12p35IL-12p40IL-18TNF-αIFN-γiNOS

Genes (16): IL10 IL18 IL6 NLRP3 NOD1 NOD2 TICAM1 TLR1 TLR2 TLR3 TLR4 TLR5 TLR6 TLR7 TLR8 TLR9
Column: Table_1.docx-0-Unnamed_0
Caption: AM64 and 3253 generate low parasitemia and 100% of survival in infected mice ( **Supplementary Figures S1A, B**)  Click here for additional data file

Paper: PMC8321543
